Paper: PMC10874534 (part 3 of 3)
Gene lists read by software from the paper's tables and supplementary files (Rummagene). Names were converted to human gene symbols, whatever the organism studied; row order is not kept.

Column: 12882_2024_3490_MOESM3_ESM.xlsx-miRNA-circRMA-Unnamed_6
Genes (862): AAK1, AATF, ABCC2, ABL1, ACBD3, ACTR2, ACTR8, ADAMTS1, ADCY7, ADD3, ADGRL3, ADK, ADPGK, AFDN, AGPAT5, AGTRAP, AHNAK, AKAP9, ALDH9A1, ANAPC16, ANKFY1, ANKHD1, ANKHD1-EIF4EBP3, ANKMY1, ANKS1A, ANLN, ANTXR2, AOX1, AP1B1, AP1G1, APAF1, APC, APOB, AR, ARAP2, AREL1, ARF4, ARFIP1, ARHGAP18, ARHGEF7, ARIH1, ARL2BP, ARL5A, ARV1, ASAP2, ASH1L, ASPH, ASPM, ATAD2B, ATF7, ATG14, ATG7, ATOSA, ATP13A3, ATP2B1, ATP5F1B, ATP6V1C1, ATP6V1D, ATR, B4GALT1, BACH1, BAIAP2L1, BAZ1A, BBS7, BBX, BLTP1, BLZF1, BPNT2, BRIP1, BRWD1, BTAF1, BTBD1, BTBD3, BTBD7, C19orf25, C2CD5, C2orf68, C5orf24, CACUL1, CADPS2, CALU, CAMSAP2, CAMTA2, CAND1, CAP1, CAPRIN1, CARHSP1, CARS2, CASP8, CBFA2T2, CBX5, CCDC126, CCDC18, CCDC30, CCDC47, CCDC7, CCDC88C, CCNC, CCNG1, CCNJL, CCNYL1, CCSER2, CD58, CDC25A, CDC37, CDC50A, CDC73, CDK13, CDK14, CDK19, CDK5RAP2, CDKN1B, CDS2, CEBPZ, CELSR3, CENPN, CEP128, CEP170, CEP192, CEP295, CEP350, CFH, CHAF1A, CHD1, CHD6, CHD7, CHD9, CHST15, CHTOP, CKAP2L, CKAP5, CKMT1B, CLCN3, CLOCK, CLSTN1, CMSS1, CNOT1, CNOT2, CNOT6, COL11A1, COL27A1, COLGALT1, COPB1, COQ7, COX10, CP, CPLANE1, CPNE3, CPNE8, CREB3L2, CRIM1, CROT, CRYZL1, CSE1L, CSNK1E, CTDP1, CTDSPL, CTHRC1, CTR9, CUL7, CUTC, CUX1, CWC22, DCAF1, DCAF10, DCAF13, DCAF17, DCAF7, DCLRE1A, DCLRE1C, DCP2, DCTN2, DDAH1, DDX24, DDX3Y, DENND1A, DENND4A, DENND5B, DESI2, DHX40, DHX9, DIMT1, DMD, DMXL1, DMXL2, DNAJB1, DNAJC1, DNAJC13, DOCK10, DOCK5, DOCK7, DPY19L3, DR1, DRC8, DSG2, DSP, DUSP7, DYRK1A, DYRK2, E2F2, ECT2, EDAR, EDARADD, EEA1, EEIG2, EFR3A, EFR3B, EGLN1, EIF3E, EIF3K, EIF4ENIF1, EIF5A, ELF2, ELL2, ELOVL6, EMC1, ENSA, EP300, EPB41, EPB41L1, EPG5, ERBIN, ERG28, ERO1A, ETS1, EVI5, FAM135A, FAM199X, FAM20B, FAM216A, FAM76B, FAM8A1, FANCC, FANCD2, FBLN1, FBXL17, FBXO11, FEM1C, FGF2, FGR, FLNB, FMNL2, FNBP4, FNDC3A, FOXK1, FRAS1, FRY, FSTL5, FTSJ3, GALC, GALNT1, GALNT7, GALT, GANAB, GANC, GCC1, GCC2, GDI2, GEMIN4, GEMIN5, GEN1, GIT2, GLG1, GLUL, GNA13, GNAS, GNL3L, GNPTAB, GOLGA3, GOLGA5, GPN2, GPR107, GPR137C, GPSM2, GRB10, GRHL2, GTF3C4, GUF1, GYG1, H3-3A, HAUS6, HBE1, HBS1L, HCFC1, HCFC2, HEATR5B, HEATR6, HECTD4, HELZ, HIF1A, HIRA, HIVEP3, HK1, HLCS, HMCN1, HMGCR, HMGCS1, HP1BP3, IBTK, IFT38, IGBP1, IGLL5, IKBIP, IL6ST, ILF3, IMMT, INPP1, INPP5A, INPP5F, INS-IGF2, INTS10, INTS3, INTS6, IPO11, IQGAP1, IREB2, IRF4, IRF8, ITGB8, ITSN2, JAK1, JAK2, JCHAIN, JMJD1C, KAT6A, KBTBD8, KCNMB2, KDM1B, KDM4C, KDM5B, KIF14, KIF20B, KIF5B, KLHL24, KLHL42, KLHL5, KMT2E, KRT6C, KTN1, L2HGDH, LAMC1, LAPTM4B, LARP4B, LCOR, LDLRAP1, LEPROT, LIN28B, LIN9, LPP, LRCH1, LRIF1, LRRC57, LRRC59, LTN1, LURAP1L, LUZP1, LYPLAL1, LYSMD3, MACC1, MAGI1, MAGI3, MALL, MAP3K10, MAP4K3, MAPK1, MAPK8, MAPKAP1, MATR3, MBNL2, MBNL3, MBTD1, MCF2L2, MCFD2, MCM10, MCM6, MDN1, MED1, MED13L, MED23, METAP2, METTL9, MFSD8, MGA, MGAT2, MICU2, MIDN, MIMS2, MITF, MMS22L, MMUT, MORC3, MOXD1, MPDZ, MPHOSPH9, MPI, MPZL2, MRPL18, MRPS10, MSH3, MSL3, MTIF2, MTR, MTREX, MTURN, MVB12B, MYBL1, MYO1B, MYO1D, N4BP1, N4BP2L2, NAMPT, NARS1, NAV3, NBEA, NBPF1, NCAPG, NCAPH, NCOA4, NEMP1, NEMP2, NF1, NFATC2IP, NFATC3, NFIA, NFXL1, NFYA, NGLY1, NHLRC2, NIN, NIPBL, NNT, NOP58, NPAS2, NPIPB3, NPR2, NR2F6, NR4A1, NRIP1, NSD3, NSMF, NT5DC1, NT5E, NTN4, NUDCD3, NUP153, NUP188, NUP35, NUP43, NUP98, OGA, OGT, OPA1, ORC6, OTUD7A, OTULIN, PACS2, PAF1, PAK2, PALS1, PAPOLG, PAPPA, PAQR3, PARP14, PATL1, PCBP2, PCDH9, PCM1, PCMTD1, PCNX3, PDCD6, PDE4B, PDK1, PDK3, PDLIM5, PDP2, PDPR, PDS5A, PEA15, PEG10, PHC3, PHKB, PI4KB, PICALM, PIGN, PIGS, PIK3C2A, PIK3R1, PITPNB, PITPNM3, PLEKHA2, PLEKHG2, PLIN2, PLK4, PLS1, PLXNA3, PNPLA8, PNPT1, POC1B, POLH, POLQ, POLR2C, POLR3A, POPDC2, PPA1, PPFIA1, PPFIBP1, PPIL2, PPM1K, PPP1CC, PPP1R12B, PPP2CB, PPTC7, PRC1, PRDM15, PRDM2, PRDM4, PRKAB2, PRKCA, PRKCI, PRKDC, PROSER1, PRR14, PRRC2B, PSMA5, PSMB1, PSMD1, PTAFR, PTAR1, PTPN11, PTPN4, PTPRA, PTPRK, PUS7, QRICH1, QTMAN, R3HCC1L, R3HDM2, RAB11FIP2, RAB12, RAB22A, RAB3B, RAB5C, RAB6A, RABEP1, RABGAP1, RABGAP1L, RAC1, RAD21, RAD9B, RANBP17, RAPGEF1, RBBP6, RBL1, RBM25, RBM47, RC3H1, RC3H2, RECQL, RELCH, RELL1, RELN, REV3L, RFC1, RFWD3, RGL1, RGS7, RHOBTB1, RHOBTB3, RHOT1, RIF1, RIMOC1, RINT1, RLF, RNASEH2B, RNF123, RNF135, RNF149, RPE, RPL17, RPL27A, RPL29, RPL6, RPN1, RPRD1A, RPS19, RPS6KA3, RPS6KB1, RPTOR, RREB1, RRP15, RSPRY1, RTF2, RWDD1, S100PBP, S1PR2, S1PR3, SACM1L, SACS, SANBR, SAR1A, SATB1, SCAF8, SCFD1, SCHIP1, SCLT1, SDCBP, SDE2, SEC23IP, SEL1L3, SEPHS1, SEPTIN11, SERINC1, SERPINB2, SGO1, SH3D19, SH3RF1, SHOC2, SIAH2, SKI, SKIC3, SLC12A8, SLC15A4, SLC16A1, SLC22A15, SLC22A17, SLC22A3, SLC25A16, SLC25A36, SLC25A46, SLC26A2, SLC2A11, SLC30A7, SLC35A3, SLC35E2B, SLC35F2, SLC35F5, SLC39A10, SLC39A8, SLC39A9, SLC44A1, SLC61A1, SLC7A11, SLMAP, SMAD2, SMAD3, SMAD5, SMARCA4, SMG1, SMURF2, SNAP29, SNRNP27, SNRPA1, SNX27, SOD1, SON, SP1, SPATS2, SPDL1, SPICE1, SPIN1, SPOCK1, SPTSSA, SRCAP, SRPK2, SRSF11, SS18, SSH2, SSU72, ST6GAL1, STAG1, STAG2, STING1, STIP1, STK17A, STXBP1, STXBP5, STYX, SUPT20H, SVIL, SYPL1, TAB2, TADA2B, TADA3, TAF5L, TANC1, TANC2, TAOK1, TARS2, TAS2R30, TASOR2, TBC1D20, TBC1D5, TBC1D7, TBC1D9, TBCK, TCFL5, TCOF1, TDRKH, TECPR2, TECR, TESK2, TET1, TFRC, TGFBI, THOC2, TIA1, TIMM8A, TJP1, TLE4, TLK1, TM7SF3, TM9SF3, TMED2, TMEM120B, TMEM144, TMEM245, TMF1, TMSB15B, TMTC3, TNFAIP8, TNIK, TNKS2, TNPO1, TOMM20, TOP2B, TP53INP1, TP63, TPGS2, TPM1, TPP2, TPTE, TRAK2, TRAM1, TRAPPC10, TRAPPC11, TRAPPC3, TRAPPC8, TRIM24, TRIM37, TRIM44, TRIO, TRMT13, TRMT61A, TRPM7, TRRAP, TSC2, TSHZ1, TSPAN5, TTC17, TTC19, TTC21B, TTC7B, TTI1, TULP4, TWF1, TWSG1, TXNDC11, UACA, UAP1, UBA2, UBA6, UBE2D3, UBE2G1, UBE2J1, UBE2V2, UBE2W, UBE4A, UBE4B, UBN2, UBQLN1, UBR2, UBR3, UBR4, UCK2, UGDH, UNG, UPF2, URB1, USF3, USO1, USP13, USP25, USP31, USP33, USP34, USP37, USP54, USP7, USP9X, USPL1, VAPB, VAV3, VDAC2, VDAC3, VEZF1, VEZT, VIL1, VIPR1, VMA21, VPS13A, VPS18, VPS36, VPS54, WASHC4, WDFY1, WDFY3, WDR11, WDR76, WDR82, WEE1, WNT3, WNT5A, WSB1, WTAP, WWC1, WWC3, XIAP, XPA, XPNPEP1, XPO4, XPO6, XRN1, YES1, YTHDC2, YWHAE, ZBTB18, ZBTB21, ZDHHC2, ZDHHC20, ZFAND6, ZFC3H1, ZFHX4, ZFP36L2, ZFPM2, ZKSCAN1, ZMYM1, ZMYM2, ZNF100, ZNF12, ZNF236, ZNF260, ZNF275, ZNF28, ZNF320, ZNF343, ZNF462, ZNF468, ZNF506, ZNF518B, ZNF551, ZNF608, ZNF621, ZNF652, ZNF675, ZNF678, ZNF680, ZNF761, ZNF792, ZNF83, ZRANB1, ZWILCH, ZXDC

Column: 12882_2024_3490_MOESM3_ESM.xlsx-miRNA-circRMA-Unnamed_7
Genes (43): ANAPC1, ASAP1, ATAD5, AVL9, BCL9, CLIP2, CTBP2, DST, FN1, FNDC3B, GPHRB, GTF2I, HIP1, KCTD7, LIMS1, NBPF10, NBPF9, NCAM2, NEMF, NOMO1, PKP4, POM121C, PRKCE, PRSS23, PSD3, PTPRG, RANBP2, RGPD4, RGPD6, RGPD8, RNF213, SAMD4A, SH3RF3, SIX4, SLC38A1, SLC5A3, SRSF1, SUMF1, SUZ12, TBL1XR1, ZCCHC7, ZNF738, ZNF92
